Paper: PMC8568739
Gene lists read by software from the paper's tables and supplementary files (Rummagene). Names were converted to human gene symbols, whatever the organism studied; row order is not kept.

Column: v1.xml-Table_3-Unnamed_0
Genes (8): DUSP22, KLHL35, SLC1A4, TNXB, OLFM3, ZNF714, PM20D1, GDF7

Column: v1.xml-Table_4-Unnamed_0
Genes (6): PM20D1, TNXB, CRHBP, SLC1A4, OLFM3, GDF7
